Paper: PMC4386684
Gene lists read by software from the paper's tables and supplementary files (Rummagene). Names were converted to human gene symbols, whatever the organism studied; row order is not kept.

Column: v1.xml-Table_1-Gene
Genes (9): CATSPERT DLC1 DORIP1 FANCM KLHL28 PRPF39 RPS6KA5 TMC5 TOGARAM1
